Paper: PMC7300082 (part 2 of 3)
Source: Rummagene, which extracts columns of genes from supplementary tables. Genes are given as human symbols even where the study used another organism, and not in the table's order.

Column: 41598_2020_66556_MOESM11_ESM.xlsx-Supplementary_Table_10-RIPK2
Caption: Supplementary Table 10
Genes (45): FOS, PCSK4, PRKAB1, JMJD6, TIMP1, CBR1, FANCC, HMGCS1, INS, PRDX1, FAH, FSHB, SPP1, GCLM, NDUFA7, EIF4A1, UNG, CMPK2, APOM, CHRNA1, ALDH8A1, APOD, CACNA1D, PSME1, CBL, CD2, PLPP1, CLU, ANP32E, PAPSS2, TIMP3, GSN, PROP1, CDK2, PPARG, PLOD2, HNRNPCL4, CBFA2T3, CSF3, DUT, LAMC2, BCKDHB, FCN1, CDC25A, AAAS

Column: 41598_2020_66556_MOESM11_ESM.xlsx-Supplementary_Table_10-NFKBIE
Caption: Supplementary Table 10
Genes (45): FH, GLDC, BMP2, NASP, ALDH2, AURKA, LGALS7, GZMK, MPHOSPH10, EXT1, EIF2S1, GOT1, NRAP, NET1, PSMA4, SFN, F2RL2, POLR1H, IL13, CCL5, TAAR1, TSPAN8, SAMD9L, STEAP4, FBXO7, HNRNPCL4, GRHPR, G6PC1, NR3C2, CD9, SSPN, TFF3, DMAC2L, TOR1AIP2, TRIP13, QSOX1, GPR132, CACNA1G, KCNA10, IDI1, PLAAT3, STOM, ACLY, LEF1, WARS1

Column: 41598_2020_66556_MOESM11_ESM.xlsx-Supplementary_Table_10-NR4A3
Caption: Supplementary Table 10
Genes (45): DST, MLLT10, TATDN2, CXCL3, CACNA1I, HSD11B1, SERPINE1, IL4R, PRKCB, EPSTI1, ABCA6, H2AX, FAS, CASP1, STAG1, HNRNPCL4, SLC7A5, RTP4, LRPPRC, GABRA1, CD9, SOCS1, RFC4, H1-0, GUCY1A1, BMPR1B, UGCG, RPS3, TIMP3, STX5, SLC29A2, HRAS, TAAR9, NDUFV2, COL3A1, CTNNA1, ME2, IFNGR1, CMKLR1, TAAR1, TPI1, F3, PDGFB, TGFBRAP1, ACOT2

Column: 41598_2020_66556_MOESM11_ESM.xlsx-Supplementary_Table_10-PHLDA1
Caption: Supplementary Table 10
Genes (44): PDK3, GPX1, TBC1D3K, G0S2, GABRA6, CLU, NFKBIZ, AMPH, PLK2, OXA1L, HEBP1, NAT1, CCND1, CFH, GINS2, NOS1, UBA7, SLC35B1, HMMR, TGFB1, ELOVL6, TAAR9, PDK2, KCNH1, GNA14, RETSAT, MVP, TMEM176B, CD99, SNRPG, SRP19, SLC5A6, SERPINA5, VCAM1, CACNA2D2, FASLG, XPOT, SPAG4, RABGAP1, STARD4, PTPN2, NLRP3, SCRN1, ITPA

Column: 41598_2020_66556_MOESM11_ESM.xlsx-Supplementary_Table_10-IER5
Caption: Supplementary Table 10
Genes (44): TLR6, CTNNB1, ASNS, MIOS, IL15RA, KLRC3, DCC, CACNA2D3, FADS1, FSCN1, SLC22A5, P4HA2, MDH2, JAGN1, ADGRA2, PARP14, KARS1, FLNB, NDUFC1, CCND3, ABCC8, PREP, E2F8, HBD, LSM4, SEC31A, FBXO5, IL4R, CASP1, CASP10, PHB2, MAP3K8, ANKZF1, CCN1, TBC1D3K, ART3, PSME2, GJA5, BCL10, CYB5R1, IMPA2, POM121, GAD2, EIF4E

Column: 41598_2020_66556_MOESM11_ESM.xlsx-Supplementary_Table_10-TNFSF9
Caption: Supplementary Table 10
Genes (44): GCG, POLQ, WFS1, TMEM97, KRT35, UQCR11, BRCA1, BRF2, ARAP3, NUDT4, CHAC1, GAPDHS, CACNG4, SSB, CA2, EPHX2, ADORA2B, SNCB, LAPTM5, COL16A1, UGP2, CCNB2, PECR, CLN6, LRP1, TNFAIP2, RRAD, CITED2, RCHY1, CLTC, TBC1D3K, MYF6, LTA4H, EDIL3, ITGA4, MXD1, IQGAP2, DHCR7, IGF2R, PF4, VAMP7, HSP90AA1, B2M, PSMD14

Column: 41598_2020_66556_MOESM11_ESM.xlsx-Supplementary_Table_10-GEM
Caption: Supplementary Table 10
Genes (44): COL2A1, NPHP1, RFC5, CALD1, TGFB2, NDUFA5, RAB4A, PCNA, MYH2, CD38, ALDOB, COL1A2, LPIN2, FBXO9, CD37, IFITM2, TSC2, ENO2, MYBL2, CAT, GCH1, KRT33B, SCAMP3, CDC25B, NIBAN1, GNAI2, STC2, CTSD, CSF2, EIF4H, CAMK2B, EZH2, PTGES, IDH3G, KRT82, FGD4, GP9, PSMA4, PEX12, MYOF, BCKDHB, POLE3, TRIM5, OPN1MW

Column: 41598_2020_66556_MOESM11_ESM.xlsx-Supplementary_Table_10-GADD45A
Caption: Supplementary Table 10
Genes (43): AIFM3, RAD21, C1S, PLSCR1, GOT2, RAD23A, GPX3, PDIA5, MAGEE1, POLD1, CAB39L, MC3R, STC2, ABR, CDH1, CARTPT, ACSL4, DUSP14, IL6, SAC3D1, JUN, CS, SRSF3, RPS27L, WWC1, KRT35, MAPK12, INSIG1, OLR1, SLC26A2, AP2B1, UROS, CLGN, S100A9, PPA1, CAT, FGF22, PDK3, GDF2, CD79A, FAH, TGFBI, UGT2B17

Column: 41598_2020_66556_MOESM11_ESM.xlsx-Supplementary_Table_10-CXCL10
Caption: Supplementary Table 10
Genes (42): GHRH, RACGAP1, MTNR1B, MAST2, LAP3, FBLN1, SMS, ERRFI1, CCN5, CBLN1, EXT2, INHBB, HPRT1, PALS1, CIDEA, YKT6, EMP2, CYP2S1, GNMT, WAS, CD38, ATP6V1G1, CCT4, MAGEA2, CTSK, YWHAH, KRT84, NABP1, CLP1, IDH2, CTSZ, RB1, CPAP, STMN1, SOCS1, PGAM2, PLAUR, ELMOD3, PPP1CA, FYN, RAB22A, PTGER2

Column: 41598_2020_66556_MOESM11_ESM.xlsx-Supplementary_Table_10-PLK2
Caption: Supplementary Table 10
Genes (45): LDHA, OVOL2, GDA, TRIM40, SGCB, CCDC184, ABCC5, ITGAE, LSM1, NCK1, MYC, ACVRL1, ATP5PB, MTOR, CASP1, DLK2, ZNF639, NME4, CSF3R, ABCA9, RAP1GAP, LIM2, ZMIZ1, WDR37, LAMP3, ENO3, DUSP3, CKS1B, AP3B1, ORM1, SLC25A13, PPP3R1, ELANE, MYOG, AURKA, TFDP1, PPP1R15A, SUV39H1, GHSR, ACAA1, SEMA3B, JUP, MBL2, BRPF3, TMCC2

Column: 41598_2020_66556_MOESM11_ESM.xlsx-Supplementary_Table_10-BHLHE40
Caption: Supplementary Table 10
Genes (44): CRYZ, SPI1, EIF2S2, CASP9, DLG5, ITPK1, WNT16, MBL2, BLVRA, CCK, MC3R, PNRC1, GNAI1, ICAM1, SDAD1, TPD52, HCCS, CDKN3, FBP1, SGK1, HMMR, HMGCR, HSP90B1, MYL1, CENPF, ACSL5, ACTN2, PRIM1, CLCN2, PRIM2, POLH, GBP4, MUC1, PLAT, MYC, MYH4, HGF, PIM1, RETSAT, KPNA2, ZMIZ1, SOD2, ECM1, IL1B

Column: 41598_2020_66556_MOESM11_ESM.xlsx-Supplementary_Table_10-EGR2
Caption: Supplementary Table 10
Genes (45): IL4, MSH2, OR2A14, SOX3, ZNRF4, TNFRSF21, EIF4A2, MERTK, KIF20B, SLC6A14, GAPDH, AEBP1, RAB40C, ESRRA, GATA1, NCOA7, PDK3, HADHB, PMP22, INSIG1, APOC1, E2F1, AGO2, MAP3K7, HMOX1, RBP4, RDH16, RELA, CDA, CCKBR, VPS28, TMEM164, MTNR1B, CLU, MAPKAPK2, MC2R, GYPC, ATP6V1H, ABCA2, LAMA2, GML, CDK4, WARS1, LONP2, SLC35B2

Column: 41598_2020_66556_MOESM11_ESM.xlsx-Supplementary_Table_10-SOCS3
Caption: Supplementary Table 10
Genes (45): HPGD, TNFRSF21, ITGB1BP2, GCKR, AGFG1, CCN3, STAT2, ERCC5, IL15, ATXN2, FDPS, CDON, CHAF1A, MT3, ARL3, SOD2, OR6B1, INMT, EIF4E, TSG101, TMEM140, SNRPD3, TRIM40, FSTL3, PIK3R5, GBF1, PSME1, GNAT2, HBEGF, CHPT1, HIBCH, DHCR24, RBM38, ATF3, LAYN, DHFR, CXCR4, MC3R, CDKN3, LY96, ATP5PD, TNFAIP6, CRIP2, PGF, WASF2

Column: 41598_2020_66556_MOESM11_ESM.xlsx-Supplementary_Table_10-SLC2A6
Caption: Supplementary Table 10
Genes (45): SUCLG1, SLA, PIK3R3, FLT4, MAGEA2B, NFIL3, PSMD1, KLK8, SNAP91, MED13L, NT5E, OR2F2, GRB2, ABCA8, CD74, PPP1R2, PDHA1, TPM2, NOLC1, ISG20, ANKH, GAPDHS, GP2, CTSS, MYH10, USP11, LGALS3, ALB, KLK10, GPC4, CDH13, DHCR7, CDH22, KRT18, PRDX2, SMCP, CDA, ATAD2, UGDH, MEF2C, IL7R, PFN1, CASP7, IARS1, SLC12A3

Column: 41598_2020_66556_MOESM11_ESM.xlsx-Supplementary_Table_10-PTGER4
Caption: Supplementary Table 10
Genes (45): NDUFA8, CD47, CELF4, LUM, YBX2, GPR6, IL18, GSTZ1, INHBA, SERPINC1, NOTCH2, RPA1, MTHFD1, CENPE, NOS1, DDX10, RNF123, ELOVL5, IRF2, CHST2, PFKM, GNAI3, GSPT1, ALCAM, CNN2, RACK1, MYL1, PSMG1, FLT3LG, SPON1, EGFR, SEMA3B, DDIT3, PRSS36, ECD, OCM2, MTNR1B, IRF1, CAV2, IMMT, GMPR, TAF1C, RHOB, STAT5A, FADS1

Column: 41598_2020_66556_MOESM11_ESM.xlsx-Supplementary_Table_10-DUSP5
Caption: Supplementary Table 10
Genes (45): RAPGEFL1, CNN3, ADH7, ITGA7, PRLHR, GOT2, CHFR, PFN1, CKM, PRF1, CHAD, LMNA, FABP5, SYNJ2, DIO1, CYTH2, CCND2, MINPP1, TARBP2, BUB3, TRIM14, TMEM45A, DNTT, TGFB1, GNE, IDH3B, ANXA1, KRT18, GEMIN4, PLA2G12A, RET, TAOK2, SRF, STMN1, ODF1, STS, OR2A14, DLD, PSMA3, GABBR1, ATP1A1, BMP2, UCHL5, DAB2, TRIM40

Column: 41598_2020_66556_MOESM11_ESM.xlsx-Supplementary_Table_10-SERPINB2
Caption: Supplementary Table 10
Genes (44): JAK2, MRAP, RXRA, OPA1, TARS1, EMP3, GZMB, SMC1A, AMIGO2, TIPIN, TRAF1, MYH4, IGFBP7, CD82, PLEK2, PDLIM3, BCAN, SMAD7, CPB1, SMARCC1, FUCA1, GPR32, TNS1, TNP2, SLC38A2, CSF2, BNIP3, YKT6, DHRS1, OR6B1, S100A11, MID1, GADD45B, IL12RB1, SLC16A1, ITIH1, MDH1, MAPK10, PROCR, CHAT, PABPC4, B4GALT2, FCGR1A, POLH

Column: 41598_2020_66556_MOESM11_ESM.xlsx-Supplementary_Table_10-NFIL3
Caption: Supplementary Table 10
Genes (44): ZW10, LCLAT1, CACNA1H, CETN2, CDK2, MAP1B, ITGB1BP1, SLC25A11, TNFSF9, MYL1, H2AC25, SLC26A2, CALR, ATF3, CPEB2, GPX5, IL2RA, IGF2, CHD5, IL7, RNF4, MAGIX, PRSS23, TJP3, INSIG1, PLIN2, TK1, PDHA2, MDK, HMGCS1, EZH2, CCT5, CRAT, BASP1, CTSE, FDXR, EPCAM, ILF3, LCP2, FUT8, OR2F2, KLC1, VNN1, ALDH18A1

Column: 41598_2020_66556_MOESM11_ESM.xlsx-Supplementary_Table_10-SERPINE1
Caption: Supplementary Table 10
Genes (44): ETFDH, NR1H4, ZEB1, PRPS2, ATP5ME, OCM2, SLC22A5, TTR, GSN, CAV1, SOCS1, MIOX, PNLIP, ITGA5, ARID5B, SQLE, CHRDL2, DDIT4, CYC1, CNDP2, ARHGDIG, SIAH1, INPPL1, SOCS3, CDCA8, PTPN11, DMTN, CDC7, HBZ, NMUR1, FBN1, IFI30, OR2A14, THEM4, GSC2, TP63, POLD1, DNAJA1, TENT4A, IFNB1, IL3RA, SLC26A2, MARK4, GALC

Column: 41598_2020_66556_MOESM11_ESM.xlsx-Supplementary_Table_10-TRIB1
Caption: Supplementary Table 10
Genes (43): AMPD3, ARL4A, MST1, CD36, ITPK1, IGFBP5, ALDH2, SULT1A1, HSPA9, ESPL1, CASP5, PRSS58, JAK2, CDC14B, CDKN2A, SLC25A19, PTEN, CHRNA3, VCAN, CYFIP1, ARL8A, MGP, HSPA4L, RIT1, OR6B1, SNAP25, PDHB, INCENP, CANT1, SLC6A6, KLF1, ACP1, FCMR, HDGF, GYPA, IL2RB, CALML5, CLDN6, IRF2, ADAM10, IL12RB1, CACNG1, RETSAT

Column: 41598_2020_66556_MOESM11_ESM.xlsx-Supplementary_Table_10-TIPARP
Caption: Supplementary Table 10
Genes (42): CEP57, SMAD7, F3, PDE6H, CCR1, MKNK2, PCP4, ATP5MF, ECI2, SLC12A2, KRT1, FETUB, PPFIA4, VEGFA, STAT4, ACE, BCL2, GPC3, NCAPD2, SLC29A1, HLA-DMA, PRPF31, CHRNB2, IFI30, TLR1, RNF11, CKS1B, CHKA, CDK7, OR2F2, ARPC2, PPP1R3A, SULT2B1, CSF1, DYRK1A, IRF1, TNFAIP8, RAB5A, EPHX1, SEC11A, PDE4B, XPO7

Column: 41598_2020_66556_MOESM11_ESM.xlsx-Supplementary_Table_10-RELA
Caption: Supplementary Table 10
Genes (44): B3GALT6, EXO1, HBG1, CYP1A1, IL15, MB, NEK7, FGL2, SNX24, PDHA2, CYP51A1, NDUFB7, BRAF, CROT, SOD1, CLDN7, ABHD4, SRC, CXCL1, CPQ, PARP12, BCAR3, LPAR1, NDST1, XRCC5, KLF7, PPP3R2, UXT, CD7, OCM2, CCT2, PAPSS2, RXRG, RANBP1, MKRN1, PRRX1, CNTFR, ALDOA, EIF4A3, GOLGA4, MTHFR, DGCR8, SDHD, PPP2R1B

Column: 41598_2020_66556_MOESM11_ESM.xlsx-Supplementary_Table_10-BIRC2
Caption: Supplementary Table 10
Genes (44): PRSS58, MRE11, ONECUT1, ARHGAP4, H2AZ1, VDAC3, NAB2, ODF1, CNP, TFAP2C, WNT5A, PLA2G2A, PRNP, LCK, PTK2, IRAK2, IDH2, HSPA5, CDK5R1, GAD1, SPHK1, TNFAIP6, H2AJ, ATP6V1F, SPOP, HLA-DOB, C3AR1, POP4, ACSL5, PRKACG, ALDH1A1, FGL2, CTSE, GPD1L, CLGN, CAB39L, SMOX, SEC24D, KARS1, SULT1A1, IRS2, RAD51, ABCB11, PBX2

Column: 41598_2020_66556_MOESM11_ESM.xlsx-Supplementary_Table_10-CXCL6
Caption: Supplementary Table 10
Genes (43): TTC39A, AKR1C2, PPP1R3A, ARPC3, SDC1, DDT, TRAF1, SAP30, MYOT, SURF1, EEIG1, DEK, HSDL2, ACTN1, SCHIP1, MAPK14, TRIM26, EEF1AKMT1, CXCL9, SIX6, ERO1A, CDC42EP4, UGT2B17, MTX2, PEX11G, TRAF4, ENO1, CLMP, KIF4A, F3, TENT5A, AP1G1, TMEM174, ATOX1, RIPK2, ME1, TFDP2, TFDP1, ITGB3, CDO1, POMC, ENO2, CD8A

Column: 41598_2020_66556_MOESM11_ESM.xlsx-Supplementary_Table_10-LITAF
Caption: Supplementary Table 10
Genes (43): RPS6KA3, PLOD2, PNP, SLCO1A2, MAP4K2, CAPN5, ALDOA, IFT88, PPP3R2, MMP14, PIK3CA, MAPK1, HMGCS1, CEBPG, IL4R, EIF4G2, ICAM1, SDHB, HOXC12, BCL2, TKFC, CTSF, GAA, ADORA2B, SASS6, GJA1, PUS1, IDI1, HMOX1, REG1B, CD44, CCND1, VCAM1, LMNB1, MEF2D, CELSR2, PITX2, CADM1, ERBB2, TLR8, VDAC3, MXI1, CLSTN2

Column: 41598_2020_66556_MOESM11_ESM.xlsx-Supplementary_Table_10-TNFAIP6
Caption: Supplementary Table 10
Genes (43): KPNB1, HOXD12, SMTN, CCL4, UGP2, LATS1, PRSS23, SDC4, HBB, TMPRSS6, XPOT, SERPINA6, CYB5B, IER5, TKTL1, ITGAV, CD151, ADA, PDHA2, GRK5, PTEN, TSC22D1, ID2, LSR, IER3, P2RX7, KLK7, PPY, CMTR1, IL7, ALDH1A1, MDH1, NPTXR, PCOLCE, BAG3, NCK1, IGF1, SDHC, CSRP1, GOSR2, KIF22, CNNM1, CD274

Column: 41598_2020_66556_MOESM11_ESM.xlsx-Supplementary_Table_10-CD44
Caption: Supplementary Table 10
Genes (43): PRKACG, JPT1, SSR3, CALB2, CD1D, THNSL2, NCS1, STBD1, TMEM100, PDLIM5, GZMB, CDKN1A, CD47, SHMT2, SLC11A2, ATP5MC2, SLC27A1, CACNA2D2, IL2RG, CPM, RPS6KA3, HTN1, SULT1B1, MOSPD1, CNTN2, MIF, DUSP1, KDELR3, GREM1, CIITA, TAX1BP3, OPHN1, KLKB1, EIF2S3, CXCL11, BCL2L10, CLN8, SERPINB13, NEK2, NME3, UNG, SRM, OLFM1

Column: 41598_2020_66556_MOESM11_ESM.xlsx-Supplementary_Table_10-INHBA
Caption: Supplementary Table 10
Genes (44): COL13A1, HTR1A, GABARAPL1, STAM2, CA2, CCL7, CHRNG, MSRB2, IER3, LPAR6, SMC1A, TXNRD1, BCKDHA, PNLIP, CSF1, LBR, PSG7, RPS4Y1, PFN1, GTF3C5, WASL, RDH11, CNTN1, STAM, IMMT, TMEM50A, CEBPB, GAA, GCDH, RAPGEFL1, NR1I2, PLAUR, UBA2, CNP, NAMPT, RCE1, VLDLR, ITGB1, SLC25A37, TSC22D1, SELL, NANP, CD2, DCPS

Column: 41598_2020_66556_MOESM11_ESM.xlsx-Supplementary_Table_10-PLAU
Caption: Supplementary Table 10
Genes (43): CNOT2, ZNF292, GRINA, MAP3K11, HTR5A, NR4A2, P2RY2, PSG11, RGS16, ASB13, ABCA1, SLC30A1, MOV10, TSPAN4, COL5A3, TFPI2, AMACR, FASLG, HUS1, GCH1, CTBP1, COL15A1, MDH2, CAV1, GC, CCNE1, TMBIM6, SELP, ASCL1, PRSS58, CALM1, NT5C, IL11, LTB, C3, ADAMTS1, PKLR, H1-6, GPD2, KPNB1, G6PD, TPD52L1, GADD45G

Column: 41598_2020_66556_MOESM11_ESM.xlsx-Supplementary_Table_10-MYC
Caption: Supplementary Table 10
Genes (44): KIF20B, IGFBP1, HRAS, STAB1, DOCK9, NOD1, SLC25A3, IFNA5, GOT1L1, IL17RB, ABCA4, ALDH3A1, VCAN, GPR18, SNAP23, STC2, ABCB6, PPP1R3A, ABCA1, HSPB2, COL8A2, GMCL1, LEP, COL11A1, CD40LG, BID, CASP8, MMP3, HSD11B2, RHOB, SOS1, NHERF1, CD36, PSMA7, SHC1, HYCC2, TIPARP, CBX8, CDCA3, MMP2, ACOX2, NCOA4, AK1, PTH

Column: 41598_2020_66556_MOESM11_ESM.xlsx-Supplementary_Table_10-TNFRSF9
Caption: Supplementary Table 10
Genes (43): TRA2B, SLC22A5, KYNU, CDC42BPA, MTNR1A, SOD1, RAB1A, SPCS3, SLC6A8, PTH1R, AKAP12, CISH, ATP6V1D, TPST1, CD36, SLC35B2, FPR1, KRT13, ASF1B, GTF2H1, SGCA, IL2RA, POLG2, TTR, DAPP1, MEP1A, TXNIP, COL9A2, VDAC2, IFNA6, SEMG1, HTRA1, PLAUR, PPP3R2, ADCY6, FFAR2, TOP1, ABL1, CES1, CDH8, SCN1B, REG1B, ABCA3

Column: 41598_2020_66556_MOESM11_ESM.xlsx-Supplementary_Table_10-SGK1
Caption: Supplementary Table 10
Genes (41): SLC25A28, ZFP36L1, HCLS1, UBE2D3, ELOVL6, CDK13, COMP, CAVIN3, IL6ST, PDHB, FRK, VDAC2, IFNA8, POLA2, RFC4, H2AX, SCD, GP2, PRKACG, GP1BA, NLRP3, FGF2, SI, COX5A, PGM2, PROK2, ATP1A3, ODC1, ERCC3, EBP, TFRC, SHMT2, HELZ2, SLC23A1, GLA, BDKRB2, TIAM1, PDS5B, PTBP2, TAP1, RASGRP1

Column: 41598_2020_66556_MOESM11_ESM.xlsx-Supplementary_Table_10-TNIP1
Caption: Supplementary Table 10
Genes (42): PNO1, TMEM176B, ATP6V1B1, PTGES, CCND3, DBF4, IFNA13, PA2G4, CCN5, SFMBT1, HYAL2, NUDT12, IGF1R, SNTB1, SRSF1, COX7A1, RCL1, EPB41L2, ACADM, TDO2, SLC1A4, CAB39, PLAT, ATXN1, CD207, USP14, DHRS2, KIF1B, GNAI3, SDC1, NAP1L2, GYS1, APOA1, SELL, APRT, RIT2, LTC4S, CORO2B, SLC13A1, TIMELESS, PTK2B, PSME2

Column: 41598_2020_66556_MOESM11_ESM.xlsx-Supplementary_Table_10-NAMPT
Caption: Supplementary Table 10
Genes (42): HELLS, GSTT2, AQP3, IFNGR1, CDK6, AP2M1, PRKAR2A, WRAP73, EIF3A, COL4A2, ITSN1, PSG7, SPARCL1, RPS14, PERP, ABCA1, MYL9, IFNA21, AKAP12, TKTL1, TRAFD1, FOSB, COX7A2L, SLC17A1, TACR1, LARGE1, GADD45A, TOP1, STIL, CCR8, ERCC8, SULT2B1, STX12, PIK3R3, CPNE5, SERPING1, FASN, PTCH1, SERPINA1, ADORA2B, LCP2, PCBP1

Column: 41598_2020_66556_MOESM11_ESM.xlsx-Supplementary_Table_10-FOSL2
Caption: Supplementary Table 10
Genes (42): PLAT, UBE2S, PLXNB2, EPOR, CD63, NOCT, NPM1, KCNK15, NBN, TF, ZBTB16, SIT1, ENO3, MAP3K7, CRABP2, ACTR3, MEST, TIMM17A, TGFA, TTK, MGAT1, PSG11, CCL5, PLG, ADRM1, BATF2, IMPDH2, SPEG, C10orf120, RMDN3, HNRNPA1, OPN3, PAOX, SLC7A1, APP, BHLHE40, IFNW1, ABL1, SHROOM1, GP1BA, RAP2B, CRHR1

Column: 41598_2020_66556_MOESM11_ESM.xlsx-Supplementary_Table_10-PNRC1
Caption: Supplementary Table 10
Genes (42): TOM1L1, LRRC15, CTF1, POLB, SCG3, NCK2, H1-0, ATP6V1E1, PSME1, ASZ1, PRKDC, RIPK2, CD81, TGIF2, COQ8A, RNF31, TNRC6B, NKX2-5, ADRA1B, HMOX1, COL3A1, DMC1, PRKN, DTYMK, CNOT6, CRABP1, PEF1, KIF2A, S100A4, CRLF1, BRCA1, SPRR2B, CDKN1A, PRKAG1, LDLR, SLC67A1, CCNA2, IFNAR2, RPS4Y1, KRT13, CHST2, MTCH2

Column: 41598_2020_66556_MOESM11_ESM.xlsx-Supplementary_Table_10-ID2
Caption: Supplementary Table 10
Genes (41): COL15A1, SYK, ACSL6, RAN, HSPB8, SOWAHC, RRAGD, PLXNB2, PHKA2, TNFRSF11B, SSPN, HSD17B14, GNG12, CKS1B, IL3, CDC27, KCNMA1, CCRL2, PPARA, PPAT, SLC2A3, PPIA, DIO2, SDCBP, SOD2, ANO1, FOXC1, CSNK2B, SPINT2, HDAC9, NDUFA3, CXCL14, NCAPH, CYBB, MAFF, ROCK1, NKX2-6, DLGAP5, GNB4, CPA2, TOP2A

Column: 41598_2020_66556_MOESM11_ESM.xlsx-Supplementary_Table_10-CD69
Caption: Supplementary Table 10
Genes (42): EMP1, ZFP36, ARFGAP3, RBP1, NCAPH2, RIT2, ALDH3A1, HEXIM1, PSAT1, KCNH2, FURIN, VAPA, MEFV, PEBP1, UGDH, EIF3J, IL9, PRKAA2, STMN1, SLC25A6, GAPVD1, CYP24A1, ELF3, SCGB1A1, USP1, IL36R, LCK, CARTPT, SIRT2, BCR, TRIM25, NUB1, CADM2, SI, BARD1, PSEN1, UBE2D3, SLC1A5, TIMP1, CD59, SYNE1, SF3A3

Column: 41598_2020_66556_MOESM11_ESM.xlsx-Supplementary_Table_10-IL7R
Caption: Supplementary Table 10
Genes (41): OGFR, ACTA2, CDKN1C, SLC13A1, CYP46A1, SPAG5, BPHL, MGST3, ATF5, SLC23A2, LAP3, ATF1, ALOX15B, GSR, DCN, CCNA1, PROCR, EIF4G1, REEP1, DAD1, ELOVL5, CCND1, AGRN, IDH3G, IGF1R, CHRM4, TRAT1, HBEGF, CXCL10, RANBP9, EGFR, ORC2, CLIC3, OLR1, IL17A, MRPL23, CMPK1, ERCC1, GALE, COMP, RAB9A

Column: 41598_2020_66556_MOESM11_ESM.xlsx-Supplementary_Table_10-EFNA1
Caption: Supplementary Table 10
Genes (43): SLC2A1, KLK11, CACYBP, PSMA2, RPS4Y1, PEX11A, REEP6, SLC30A10, MET, HTRA1, PSEN2, EFEMP2, SLC38A3, CCL22, ODC1, INS, DBN1, CDC45, POLD3, YWHAZ, CTSC, NKX2-6, TECTB, CELF2, SPHK1, TOPBP1, PSMA3, CX3CL1, ATG10, ATXN1, XRCC6, PREP, MVB12A, SCARF1, UPF3B, DLG4, ACADVL, MYO1C, EDN2, ABHD6, HTR7, EPB41L2, CAPN3

Column: 41598_2020_66556_MOESM11_ESM.xlsx-Supplementary_Table_10-PHLDA2
Caption: Supplementary Table 10
Genes (39): MATN2, NOL8, IL1R2, SYNCRIP, MYL12A, XDH, PABPC1, KLK8, PODXL, TSHB, GUK1, SLC30A5, PLAC1, MSRB1, MYH10, MAFF, DBNDD1, NDUFA5, ODC1, ETFA, CA6, APBB1, ELF1, MTA1, PIN1, SIRT2, RNF213, CAT, GCLM, KCNA10, YRDC, DUT, IDS, SOD2, EBI3, EDEM1, LCT, CXCL2, SCG5

Column: 41598_2020_66556_MOESM11_ESM.xlsx-Supplementary_Table_10-PFKFB3
Caption: Supplementary Table 10
Genes (40): KLHDC3, KCNC2, PCOLCE2, TP53, XPO1, GOT1L1, LRP1, PELI1, NEFH, BMF, CYP39A1, TACC3, CDKN1A, FABP6, DHH, UBE2I, SGCD, EFEMP1, KLF4, TIMM9, MTREX, HDAC2, DCAF4L2, BCAM, DLD, FYB1, PPARD, SYT11, ABHD2, DMP1, TNFRSF1A, FZD4, IRS2, LTA4H, NEDD4, DEF6, ATP6V1D, HDAC9, KATNA1, NFKBIA

Column: 41598_2020_66556_MOESM11_ESM.xlsx-Supplementary_Table_10-CCL5
Caption: Supplementary Table 10
Genes (40): SERPINE2, POLR3K, IDH3A, SP1, KCNQ2, TES, LSM2, DRAM2, SCARB1, SCN10A, PRPF3, MAP7, ADRM1, TTC39B, ZFPM2, CFB, LAMC1, LCK, UGT2B10, IL1B, CLVS2, PEG3, SORBS1, ELOVL5, TUBD1, HBZ, RXRG, DIO3, PF4, ABCB9, KIF5B, SFPQ, EREG, RORA, SRI, PTPN21, CDSN, HCCS, BAG1, KIF18B

Column: 41598_2020_66556_MOESM11_ESM.xlsx-Supplementary_Table_10-YRDC
Caption: Supplementary Table 10
Genes (41): TIMP1, CDC25B, SLC7A2, EPHX1, LYN, CACNA1B, PHF3, UMOD, TPX2, TUBA3C, MAPK13, DNAJB1, DISP3, KRT18, CYP4F2, SEMA3B, AR, GPC1, RPS6KA3, TMPO, TM7SF2, SEC61A1, CD86, B4GALT1, ACKR1, DCXR, MGST3, VIPR1, CELSR1, VBP1, DUSP1, JAG2, AKT1, CPQ, HNRNPCL4, DCP1A, SLC30A3, BUB1, CCL16, TIMM8B, ANXA4

Column: 41598_2020_66556_MOESM11_ESM.xlsx-Supplementary_Table_10-IFNGR2
Caption: Supplementary Table 10
Genes (39): PSMD9, PLAAT3, PSMA3, CHST2, MMP15, AP2S1, FGF2, PML, SRSF1, TGFB2, DLST, IFIT1, ATP6AP1, TAAR1, CCL17, RPS19, CCND1, ABI3BP, TNNT2, PA2G4, TXNIP, SI, KIF3C, DLGAP2, ATP1B3, SCAF8, UTY, EFNA3, CCP110, MYL12B, POLA2, PSMA6, RETSAT, BATF, BMP6, MIF, SEMA3C, NGF, ACTN2

Column: 41598_2020_66556_MOESM11_ESM.xlsx-Supplementary_Table_10-SQSTM1
Caption: Supplementary Table 10
Genes (39): TIMM13, JAK2, SERPINA6, BRCA2, CNBP, VAV2, CYFIP2, LHX9, P4HA1, PSMC3, DLL3, SIRT6, FMO1, HLA-DQA1, PPP1R3C, UGT2B10, TAAR9, LIF, SLC2A2, RAC2, CXCR4, DRAM1, RABIF, RETN, IMP3, ITIH3, ITGB2, SHROOM2, SFN, RELA, FEN1, PGS1, GINS3, FKBP1B, TLR3, FUCA1, VPS4B, SLC7A5, ISCA1

Column: 41598_2020_66556_MOESM11_ESM.xlsx-Supplementary_Table_10-BTG3
Caption: Supplementary Table 10
Genes (40): CTCF, KDELR3, SLIT3, UMOD, NOLC1, TBC1D3K, MPPED2, AOC3, NPY5R, DMRT3, STOM, TST, FBN1, SLC13A1, KRT1, EGF, ACACA, GCH1, RPL18, GPR65, TEAD4, SPCS1, VPREB1, WEE1, CEL, APOC1, ABCA3, PIAS3, HRG, UQCRQ, PDZK1IP1, DPYSL4, PINK1, CDK2, TUBGCP6, LIPE, CFB, AK4, ZNF707, APLNR

Column: 41598_2020_66556_MOESM11_ESM.xlsx-Supplementary_Table_10-GADD45B
Caption: Supplementary Table 10
Genes (39): EFHC1, TSN, SMAD2, ESYT1, OSMR, SIGMAR1, RARA, ESR2, C8G, KNL1, SPTAN1, WARS1, UROD, SLC1A4, SLC1A5, ACVR2A, H4C3, DNAJA4, DSC1, TIAM1, PNP, NUDT9, SPAM1, MSH5, ZFY, GCLC, LAMA1, DNMT3L, KDELR3, TALDO1, CEBPA, UTY, BTC, SLBP, CASQ1, TARDBP, SULT2B1, PRKCD, ABCB7

Column: 41598_2020_66556_MOESM11_ESM.xlsx-Supplementary_Table_10-KYNU
Caption: Supplementary Table 10
Genes (38): PDE6G, CPT1A, IGF2R, PMEPA1, IDH2, KRT35, NRP1, VEGFA, ICAM4, CHEK2, ITGAM, CCNA1, CD34, PALLD, VDAC1, CCL7, GHITM, GCH1, NOLC1, IL10RA, VPREB1, CD14, CDK1, APOC2, IFNGR2, KMT5A, DTNA, KLF5, CLDN7, TEX15, PAK4, PPP1R15A, DPYSL4, CLEC20A, ESR1, DOC2B, TOMM40, KIF13B

Column: 41598_2020_66556_MOESM11_ESM.xlsx-Supplementary_Table_10-G0S2
Caption: Supplementary Table 10
Genes (37): SLC38A1, SHE, MXD1, SLC6A6, ADORA2B, SPC25, SERPINB2, PSEN1, TYMS, DGKH, ARFIP2, PMM1, PDLIM7, MRPS31, VLDLR, DOCK3, CKAP4, PRAMEF4, MYOF, PTPN6, SKIC3, COL8A2, MOCOS, ICAM4, STIL, CCR2, DNAJC15, ATP5MG, CLPS, GSPT1, BTG2, IDI1, KMT5A, PTPRR, CD69, KRT82, NKX2-6

Column: 41598_2020_66556_MOESM11_ESM.xlsx-Supplementary_Table_10-BTG1
Caption: Supplementary Table 10
Genes (38): PHB2, DOK6, CH25H, RAPGEF3, ZFY, BARD1, SPPL2A, LTF, PEA15, CCR4, UBE2L6, MSN, HS3ST1, FBN2, AK1, EREG, PARP2, ENTPD7, TUBB2A, TRA2B, MICB, HNRNPA2B1, KNTC1, CD44, GADD45A, CEBPG, TDO2, PPIA, LALBA, BCAP31, DEFB132, GPR183, RBBP8, STATH, CCN1, TRAFD1, ADD1, CCL20

Column: 41598_2020_66556_MOESM11_ESM.xlsx-Supplementary_Table_10-MCL1
Caption: Supplementary Table 10
Genes (37): LIM2, CPN1, DDB1, TARS1, TNNI3, CLSTN3, TAGLN, ATP2B1, AGL, MAFF, MAPK11, ARG1, OSGIN1, IL4R, DPP10, DECR1, OR13C8, ABCA5, CLEC20A, MMP9, MIF, FTCD, ETF1, DAB2, ZFP36, MT2A, VEGFB, IGFBP2, ADD3, DCTPP1, MYBL2, HOOK3, DNAJC3, FUS, OLFML3, CD44, CAVIN1

Column: 41598_2020_66556_MOESM11_ESM.xlsx-Supplementary_Table_10-VEGFA
Caption: Supplementary Table 10
Genes (37): EXOSC10, MAGI2, ADD2, CAV1, EGFR, SUCLA2, CASP2, PCSK1N, ANKRA2, PFKL, SULT2B1, SUCLG2, MAGEA2, TECTB, RPL6, NR3C1, RETN, NFX1, UROD, DPYSL4, ACTC1, RIT1, CYP11B2, ITGA2, P2RX4, PFN2, KCNIP2, SMC3, PNPT1, GFRA1, OR13F1, ME1, TNFRSF1B, ATP2A2, TROAP, SOX9, SUN2

Column: 41598_2020_66556_MOESM11_ESM.xlsx-Supplementary_Table_10-MAP2K3
Caption: Supplementary Table 10
Genes (37): CLDN16, BMP2K, TENT4A, CTH, SDC4, COQ3, KLF4, OR13C3, GOT2, EEF2, MID1IP1, CPOX, MEF2A, NBL1, TOMM70, ANXA4, CCNF, RAD52, HBEGF, MAGEA9, PCLO, DRAXIN, KLF6, RAC1, TSHB, TRAF1, GATA1, RNASEH2A, DDT, BEST1, DDIT4, PARP2, IL16, DHX58, FARP1, IDE, SOAT2

Column: 41598_2020_66556_MOESM11_ESM.xlsx-Supplementary_Table_10-CDKN1A
Caption: Supplementary Table 10
Genes (36): CFP, PTGES3, IDUA, SLC37A4, HSD11B2, SMS, MMD, BTG3, ACKR5, DEK, ZP2, NABP1, DPP4, BTG1, DRD4, PLCB2, FABP1, DLAT, BPGM, DOCK10, ADCY6, GPC3, GPC4, ANKRD2, OR13C8, TFCP2L1, EXOC2, DLG1, CRB3, SVIL, KLF6, CD44, CUL3, RAD51C, MBL2, COL1A1

Column: 41598_2020_66556_MOESM11_ESM.xlsx-Supplementary_Table_10-CYR61
Caption: Supplementary Table 10
Genes (38): PDCD1LG2, PSMA1, CENPM, SH2B3, CYP4B1, COQ8A, ARL6IP1, ARL4A, NR0B2, OR1N2, DLG4, BMP2, OR13F1, MAPK14, UGT2B10, ATP6V1H, CLCN3, MC2R, CCN1, RAD17, FLNA, ALDOA, CASP6, GADD45B, TGM2, HR, ITGA2, CBR3, ACP2, CASP8, ITGB4, AKT2, WDR1, SCHIP1, SCN1B, WAS, PAIP1, DRD5

Column: 41598_2020_66556_MOESM11_ESM.xlsx-Supplementary_Table_10-TANK
Caption: Supplementary Table 10
Genes (37): CHRNA5, RAD51C, THBS1, GLCE, HNF1A, CXCL8, H2BC12, TNFAIP3, DDAH1, TLE4, MC3R, DRGX, NTHL1, DGUOK, UMOD, E2F2, ACVR1B, TRIB3, HOMER2, PSMC6, LAMA2, HMGB2, OR13C3, HOPX, BANF1, BTG2, ITGA10, H2BC3, IFI30, ITGAL, ARHGAP10, ABCD2, PPM1B, DEPTOR, IQCF3, RABIF, NDUFB2

Column: 41598_2020_66556_MOESM11_ESM.xlsx-Supplementary_Table_10-IFIT2
Caption: Supplementary Table 10
Genes (36): GPR83, POLL, CCL2, GLIPR1, COPB2, NPTX2, MYC, BAIAP2, SMCP, UFM1, CA12, SRC, FGF22, CIDEA, HOXD11, DSCAM, HPN, ACE, ARAF, FYN, OR1N2, INHBB, KLRD1, HAGH, G6PC1, CDC42BPA, UTY, BTG3, CBX5, CTPS1, C3orf85, PLPPR4, FDX1, CYP26B1, DENND2B, PDGFRB

Column: 41598_2020_66556_MOESM11_ESM.xlsx-Supplementary_Table_10-IL18
Caption: Supplementary Table 10
Genes (35): SEMA4D, VPREB1, ATRX, HPCAL4, SMAD5, IDI1, KDM7A, AMD1, SIRT1, ANPEP, IFRD1, HADHA, HSPE1, DDC, H1-0, PDGFB, PAPSS2, HEXA, RARS1, ITGA6, TFCP2L1, VAMP8, ARHGEF6, FGL2, RFC1, CAVIN1, MOS, ATP6V1C1, TRIB1, GAL, CCNG1, ARHGEF12, DYSF, C3orf85, DSC2

Column: 41598_2020_66556_MOESM11_ESM.xlsx-Supplementary_Table_10-TUBB2A
Caption: Supplementary Table 10
Genes (34): VWA5A, BGN, ECEL1, CASP7, MARCKS, FAM120A, TLR2, PRAMEF4, ATP6V1C1, MTNR1B, F2RL1, SH2B2, ACOX3, COL4A1, ACTG1, AQP3, MPG, OPTN, OXT, SLC1A1, NCAM1, HS6ST2, ETFB, CD48, HTR5A, STC1, TGFBR3, POLD2, KLF6, CD46, AADAT, CBX1, P3H1, KALRN

Column: 41598_2020_66556_MOESM11_ESM.xlsx-Supplementary_Table_10-IRF1
Caption: Supplementary Table 10
Genes (35): PLCL1, CD48, CDK1, PPP1R15A, NMT1, NIN, PRDM4, DSCC1, TALDO1, DLC1, ABAT, CCND2, SAR1B, PECAM1, TRIM40, ANXA10, EFNA2, IMMT, DUT, CHMP1A, EBP, MAOB, USP17L1, SYNGR2, PPM1G, ZFY, REEP6, VEGFC, KCND1, MVD, DRC1, RAP1GAP, SECTM1, BAG1, TGFBR2

Column: 41598_2020_66556_MOESM11_ESM.xlsx-Supplementary_Table_10-FOS
Caption: Supplementary Table 10
Genes (35): ILF3, FRK, CXCR6, MACROH2A2, TXNIP, HNRNPD, DHRS7, CLEC20A, PCM1, NUP58, MMP7, PGM2, PTGFR, KDM5D, JAK2, IL15RA, NHERF4, MAGEA2B, PICK1, PSMC6, NDUFB4, GNAI3, CTNS, PLOD1, POLA1, IL2RG, FBLN1, DKC1, CTSD, SELP, MMP14, TSPAN13, NF2, ELFN2, HSPH1

Column: 41598_2020_66556_MOESM11_ESM.xlsx-Supplementary_Table_10-OLR1
Caption: Supplementary Table 10
Genes (34): C9, SLC16A1, SGCD, SDC2, NRIP2, COL15A1, ADH5, APEX1, CLVS1, SPANXN3, NFE2L1, AGO4, GLIPR2, SLC1A2, CD40, PTPRE, MYF5, MTMR10, ETS1, ATP2C1, YTHDC1, RALBP1, DUSP6, UQCR10, SERBP1, COL6A3, AFF1, ANKH, TYRO3, DEPDC1, FDXR, ELOVL3, ADAM9, PIM1

Column: 41598_2020_66556_MOESM11_ESM.xlsx-Supplementary_Table_10-RHOB
Caption: Supplementary Table 10
Genes (35): GMPPB, ETFDH, CRP, NSDHL, RGS11, PRDX5, DEFB132, PLOD1, CNIH2, KLK10, PCDH1, CSTF2, EMILIN3, CCNT1, ELL2, HMOX1, MYH4, RHOT2, PPP2CB, GP1BA, CFH, DCK, RALA, CPB2, RRM2, AFF1, NMT1, EZR, ARHGEF9, CRAT, USP17L1, HINT1, TRAFD1, SMPDL3A, ITK

Column: 41598_2020_66556_MOESM11_ESM.xlsx-Supplementary_Table_10-AREG
Caption: Supplementary Table 10
Genes (36): CDKN2C, GPX4, ABCC2, GRM8, NFKB1, HLA-DRB1, MYL1, ADIPOR2, ZWINT, SSH2, EMX1, LAT2, SLC2A1, IRF2, TAPBP, OR13C8, COQ5, NAGK, NCR1, ALOX15B, TGFB1, DHCR24, SLIT2, RPN1, PLSCR1, P2RY2, PRDX4, MATN3, KDM5D, S100A13, DMPK, H4C7, PAXIP1, CPEB3, TFAP2C, CYLD
